Paper: PMC7971961
Gene lists read by software from the paper's tables and supplementary files (Rummagene). Names were converted to human gene symbols, whatever the organism studied; row order is not kept.

Column: 12610_2021_Article_124.nxml--Symbol
Caption: We interpreted our expression data from LIR/HIR and untreated/treated HIR samples for 3**1**  scRNA-Seq profile of 31 genes known to be involved in idiopathic hypogonadotropic hypogonadism (IHH) as well as genes localized downstream of Nescient-helix-loop-helix 2 (NHL]H2). Expression values correspond to RPKM (Reads Per Kilobase of transcript per Million mapped reads), calculated from the model coefficients using the differential expression model described in [12]. A das]h (“-“) indicates that the gene was not detected in these samples; logFC: log2 fold-change of RNA level; FDR: false discovery rate; n.s.: not significant. HIR Ad, high infertility risk group lacking Ad spermatogonia, LIR Ad+, low infertility risk group displaying Ad spermatogonia, HIR/GnRHa, high infertility risk group, before (prior ) and after (post) GnRHa treatmentpriorClass 1: lower in HIR versus LIR and lower after HIR treatmentFGFR2Class 2: lower in HIR versus LIR but no significant change after HIR treatmentCHD7FGF9FGFR1METPROKR1PROK2SPRY4Class 3: no significant difference between HIR and LIR and lower after HIR treatmentDMXL2CXCL12GLCEGNRHGNRHRANOS1LEPRNDNOTUD4TTF1VEGFAWDR11Class 4: no significant difference between HIR and LIR and higher after HIR treatmentCCD141EBF2FEZF1LEPNHLH 1SEMA3EPCK1PCSK1TAC3TACR3VAX1Class 5: lower in HIR versus LIR and higher after HIR treatmentNHLH2NHLH2 target genesNTN1UNC5DDCC
Genes (32): ANOS1, CHD7, CXCL12, DCC, DMXL2, EBF2, FEZF1, FGF9, FGFR1, FGFR2, GLCE, GNRH1, GNRHR, LEP, LEPR, MET, NDN, NTN1, OTUD4, PCK1, PCSK1, PROK2, PROKR1, SEMA3E, SPRY4, TAC3, TACR3, TTF1, UNC5D, VAX1, VEGFA, WDR11
